Gene lists read by software from the paper's tables and supplementary files (Rummagene). Names were converted to human gene symbols, whatever the organism studied; row order is not kept.

Genes (2044): EWSR1, RYK, CDC14A, CDKN2D, SPTBN1, ZBTB37, HACD3, DRAM2, LMBRD1, ATE1, RNF114, PIM2, TTF2, IER2, GLS, CLTA, ASTE1, RASA1, CHD2, CEP120, FXYD5, DGKD, TXN, BIN2, AKIRIN1, MOB4, TSPAN14, PRPF31, SUPT6H, TXNIP, PLIN2, PDHX, NUP62, IL1RAP, UCHL5, NAA10, TMA7, RBM6, GMFG, RAB11FIP2, ST6GAL1, GDAP1, COL3A1, RFXANK, CPEB3, WAPL, SACM1L, DYNLL2, WAS, SMC1A, GALNT6, HLA-B, WBP4, KANSL1, GNB1, APOL4, FKBP5, DCK, TAF3, LRRC57, TMEM86A, ELOVL6, MRPL44, SUPT16H, CD164, GDPD1, RAC2, CHD3, TNIP2, RBBP7, NSA2, NF1, CXCR4, LAPTM5, RGCC, NACA, AFDN, HAUS6, LYZ, MED23, FMO5, ZNF33A, ATP5ME, RGL4, GMPPA, ODR4, SCAPER, LRRFIP1, MYL9, PDIA4, GRINA, RPS6KA4, SLC10A7, RPS18, MREG, SMARCB1, NUP54, GZMA, CALM3, HDGFL3, SPTLC1, COX8A, GSTK1, TOLLIP, ZC3H14, ICAM3, SLC25A44, PPP1R18, ITPR1, ZZEF1, IRAK1, RAB11FIP3, RHOC, KIF2A, EIF4B, CSPP1, VWF, SCFD1, NOP14, SRRM2, PPP1CA, AHCYL2, LINS1, TNFRSF10B, NUCB2, SLC25A43, EEF1B2, HSP90AA1, ATP5MJ, RPL14, ASCC1, ELOC, SCP2, UQCR10, MFSD8, TRABD, SASS6, ZFAND6, TBCA, STK17A, ARID4B, CCR1, RPS11, AMPD2, OXCT1, CREB3L2, ATF6B, RGL2, FOS, ENO2, TRIM14, ANXA1, SPHK1, RALB, TOPORS, CCNH, METTL6, HMCES, SERF2, NSUN4, EVI2A, RPS3, HLA-A, GIT2, PPIB, SLC16A10, HSBP1, ZNF318, SPRTN, RRBP1, PGK1, EIF5B, NR5A2, RPL19, COQ10B, CHCHD7, EIF2B3, AK3, PAPSS2, MIS18BP1, ZNF136, TMEM258, HNRNPK, ZNF276, MLH1, SCNM1, STRBP, SUB1, MRPL19, SEL1L, CEBPZ, DYNC1I2, HNRNPA0, SPCS1, IQGAP1, SLC30A9, IL18RAP, BMP2K, ADSS2, PSMC3, MTHFD2, C6orf163, NLRC3, SYNE2, NDUFB6, OAZ1, PPP1R16B, MMP1, MIDN, EMP3, GBP2, LAGE3, DAPK2, CUL4A, PAK2, ITM2A, PLEKHA3, KLHL9, SLC6A6, KIR2DL4, SUDS3, SERPINI1, HERPUD1, ADAM8, NPC2, CMIP, PITPNB, HAVCR2, BCAP31, PSMG2, KANK1, SIRPG, PARP8, MT-ND1, CST7, RNF216, GAPDH, PLXDC2, TUBA4A, VPS29, PAG1, RALGAPA1, SIL1, SH2B3, MSN, ZNF331, DDIT4, IGFBP7, TBC1D4, ATRX, ATP5F1C, WRAP73, TIMELESS, LMNA, TMEM107, GCNT1, LAMTOR2, PBXIP1, FDFT1, NCAM1, SMCHD1, GPR171, RASGRP1, TAOK3, RPS6KA3, FBXL4, EEF1A1, ELMOD3, PDE4D, HELZ, OSM, CRTC3, TRIP11, RPS13, TXNDC9, FBH1, FDPS, CSF1R, EMC8, MORF4L2, STOM, NR4A1, TPSB2, BUB3, CARD8, LPAR5, AGO4, PSMC6, ZNF518A, N4BP2L1, ROMO1, USP25, GID8, HIPK3, PLEKHA2, PTP4A2, TATDN1, LDHA, CD8A, DCAF11, FUBP1, SRP9, BUB1, ANTKMT, G3BP1, TAF11, MTSS1, CEP192, P4HA1, GSR, CREB5, CLTC, C1GALT1, TRPM7, RNF181, STAT1, LSM3, RPS26, ZBTB18, TOP2B, HSPD1, HSPA1A, PIK3R6, CAPZA2, PHYH, NUDT1, ZBTB1, TOR1B, REV3L, YWHAZ, INPP5F, ST8SIA4, PNMA1, RORA, SKIC2, MPPE1, POLR1G, SAP18, ILF2, ELP1, PTPN22, GMEB1, MTRFR, DAG1, POLR3K, IFITM1, YPEL1, NOC3L, TSG101, BRK1, SAMD9L, SELENOS, TFAM, LIN7C, CUL3, POLD3, CYFIP2, COMT, ZFAND5, YARS1, LAP3, CDR2, TMEM131, GZMH, JUNB, COL17A1, ARAP2, TET2, SRA1, CCL4, RBM8A, PAIP2, NUFIP2, ANKFY1, STIP1, RPS6KB1, CITED2, ANKRD11, SLFN12, FMOD, PREX1, PRNP, RGS2, PPA1, AP2A2, DUSP10, HECTD4, TIMP1, ID2, IL1R1, SSBP2, XPC, G3BP2, MRPL13, ZNF664, DCAF7, RPLP2, STXBP3, CAPZA1, VSIR, CTNNB1, TSPAN17, OSBPL3, CD81, RFX5, RPL3, LARP7, NDUFC1, AP1G1, CTSD, RAB1A, CD3D, HNRNPU, PPP4R3B, HS3ST1, USP9X, HIPK2, ZMAT2, DCLRE1C, PTTG1IP, ZFP91, PRR5, EIF4A2, PTPRE, CCNL1, CASP10, TMX4, SNAPC4, RASSF2, RPS27, PCGF5, LUC7L3, NR1D2, UNC13D, GRN, NDUFB4, ZEB1, MYBBP1A, INTS6L, PRDM1, GMDS, KLHL24, IPCEF1, ZBED11, SEC62, DEF6, ITGA11, DIDO1, SLC25A12, TCF20, YBX1, LAMTOR4, ELF1, ADGRG3, LRPAP1, ITFG1, LEO1, NPLOC4, TUG1, HLA-DRA, KRT6C, GUCD1, ARF1, LEPROTL1, IGFBP5, CCDC126, SRI, WDFY1, RNF185, NEMF, WASF2, PDZD8, TKT, UPF2, TXNL4A, RBM7, CIZ1, MBP, MAP1LC3B, KLRD1, TXK, PPP2R1A, RTL8C, FBXL3, APP, UQCRB, BST2, SNX3, MVD, ATXN1, CCDC186, ZYX, RPAP2, CTBP2, ZBTB20, PSMB3, TMEM59, UBAC2, CD101, NDUFA11, MAP3K5, PARP15, EMB, PSMB1, RAB18, TOP1, TRIP4, RMDN1, C9orf40, FBN1, ANP32E, CAST, SLC5A3, TMEM168, TOR1A, HNRNPA1, PDE4DIP, SLC2A1, GZMB, INTS6, SLC46A3, C1RL, RPS12, YY1, SLC25A3, CD74, RHOA, SSB, CBX3, UBR1, LUC7L2, BLTP1, RCOR3, CARD19, SUCLG2, MSI2, SAMHD1, PUM1, FYN, CUL5, ZMYM2, APOLD1, SRSF3, FN1, TAX1BP1, SPRR1B, SLC25A5, CNBP, ITPR2, YWHAH, APAF1, AGO2, NPAT, PSMD13, PITPNC1, ANXA7, TMEM109, CD96, RRN3, TBK1, BOLA3, KIFC3, SPN, COX6C, PPIG, PHLDB2, TUBB, PURB, IL13RA1, POSTN, RFK, NDUFB9, MGP, NAT10, SCFD2, SNRPC, SYNCRIP, DNAJC3, SUCLA2, TOMM7, GSTP1, RPL29, ATP6V0E1, CCL3, CHIC2, CAMK1, MRPS7, LTA4H, HNRNPF, SNX6, BHLHE40, UBA6, ITGB8, NEU1, SLA2, MED14, HSPA9, CTDSP2, FKBP15, PHF21A, PGM2L1, PHF20, FOSB, IL6ST, GRIPAP1, TUBGCP3, EI24, ADGRG1, RPS16, FBXW11, TBL1XR1, KPNA3, SUPT20H, TANK, ADAM28, IST1, USP48, SAMD9, PARVA, GBE1, HVCN1, CYB5R4, RAB10, FADS1, ATP6V1F, C6orf89, ATG3, COX7B, FABP4, RPL32, CLIC1, ANXA2, IRS1, COX7A2, CTSK, RPL37, ZKSCAN1, IFTAP, RPS9, IFT88, DHRS7, SSR2, INPPL1, SRP14, NAT9, USP3, CHMP3, ADRM1, CDK13, SEPTIN1, PPARGC1B, UTP11, TIMM8B, DNAH14, WRNIP1, TNFSF12, RPL21, CSDE1, ATF3, CALM2, SFSWAP, CSNK1G2, ELF3, TIA1, WDR82, SERPINE1, VPS13B, PHLDA2, PMS1, SNRPA1, POLDIP3, UBE2Q1, NFAT5, RNF14, PDGFA, LYSMD3, CAPZB, GCLC, RNF213, CBX8, POLR2D, USF2, KRT13, ATL3, BRD7, PRPF40A, NDFIP2, TMEM71, RPL38, RANBP1, GPBP1L1, RPL17, FLI1, TAPBP, DOCK10, MORF4L1, TFIP11, MACF1, EXOC6, MAZ, CDK12, SELENOK, CD2, STARD3NL, YTHDF2, SNRPG, NIPBL, ZFHX3, SPARCL1, HADHA, VAMP4, CCDC78, IFNAR1, TNS3, SAMSN1, BRWD3, AHR, SLFN13, KARS1, BICDL1, UQCR11, TSC22D3, DAZAP2, GTF2H5, OCIAD2, CD69, CNST, PRPS1, TRIM44, AURKAIP1, RARS1, TXNRD1, SF3B5, CTNND1, WARS1, ZNF207, MGAT4A, ZFP36L1, GLUD1, COX14, YIPF4, POLK, POLR2E, PSIP1, TXNDC17, IFITM3, SBNO1, SLC31A1, SH3BGRL3, EIF2AK2, RUVBL2, RSRC2, NEDD1, ST3GAL5, RNF38, UBR5, GPX1, PELO, ADCYAP1, RAB8B, BCL2, FBL, AAMP, CD82, PCBP1, ATP5IF1, ARF6, BTBD9, RALGDS, CLOCK, PLEKHB2, ATF2, VMP1, PNRC1, PRPF18, MPRIP, S100A6, S100A11, DDX5, IVNS1ABP, DECR1, H1-3, MAN1A1, NIN, UCP2, IWS1, STRAP, TPP1, BTN3A1, BUD31, SRSF1, ICE2, DNAJA2, PTGER4, EXOC2, TM9SF3, ZNF354C, PLCG2, WASHC3, PRDM2, SIRAL2, RPL4, SYAP1, CD63, ATP6AP2, TGOLN2, CISH, ABL1, SRSF7, RTF1, ETS2, XAF1, RTF2, SOD1, PRKACA, KLRG1, CDC42SE2, RPL12, MXD1, M6PR, ATP5F1D, ZNF746, RPL15, MRPL43, USP9Y, ACOX1, FERMT3, S100A7, C5orf63, MAEA, GPR180, TIPARP, KCTD10, SCAMP3, ARFGAP2, SEPTIN6, NPRL2, PPP1R7, HDAC1, RNASE1, FABP5, PLXNA1, PARP2, STK32C, MAN1A2, ST13, PHB2, AMD1, CNP, TERF2IP, WRN, PPIE, NCKAP1, PON2, SAR1A, MAP3K2, RBM39, ZFR, UBE2D3, MFNG, ARPC5, SHISA5, CDC40, PECAM1, DTYMK, RPL36AL, ZMPSTE24, MYDGF, DDX21, TIMCC, ADRB2, SUCO, STAB1, MCM6, RBL2, SLFN5, PRPF39, LPIN2, DDX17, SLC12A9, MYOF, LIMD2, CAMLG, ZNF638, GFOD1, NCOR1, UBXN4, EIF3H, CLEC2B, VPS35, COXFA4L3, COA1, CCDC82, IL18R1, ABI1, PCMTD1, FBXO22, FAABTP, TAF9, MTG2, SGMS1, CREB1, PLEKHA8, PIK3R4, KLRC1, SNRPD2, ANKRD49, TOB2, CCL3L1, CTSS, PSMD1, TOMM22, QTRT2, GEMIN4, ARHGDIB, CLK1, MS4A6A, CSAD, DNAJB4, TRMT112, GLRX, STAM2, TNFAIP8, BCL2A1, CCL4L2, CELF1, RANBP2, RPS15, DIMT1, SKIC3, ATP5MK, ALOX5AP, AGTRAP, CYB5B, RPL36, PSME4, SURF6, PPIL2, NUCLEOLIN, HSPA5, DDX10, PTPN4, GNL2, CTBP1, MAD2L2, SLC19A1, IDS, EIF3A, HIGD1A, H1-10, OCIAD1, CEP128, CEP164, ABLIM1, RAD23B, SS18, NONO, SNRPB, OSBPL8, FAM3C, CPVL, CHD9, CSF1, THOC1, PTPN2, SYF2, RB1, ZNF141, RPS20, ANAPC4, TOB1, SRSF9, RSRC1, RPL28, NRBP2, WWC3, SDCCAG8, TMEM131L, KRAS, TPX2, HSP90AB1, NFATC3, PHLDA1, B2M, PRMT1, ING4, SERINC5, GOLGA4, CACNA1A, MARCKS, MYH9, STAP1, COL1A2, COMMD5, IL7R, NAA30, MTIF3, ATP5F1E, CCND1, PSAP, MIER3, CD55, LEMD3, SLC27A1, MACC1, IRF7, N4BP1, EFCAB14, NOL8, CMC2, FOXN3, CCT3, RPS8, GPALPP1, TENT2, COX17, COX5B, POLA1, PSMA5, PTGIS, PSPC1, EXOC7, MLEC, PIGS, PRF1, CD247, CDIPT, DAZAP1, SENP5, STK16, MOSPD3, TSTD2, ANAPC16, EIF3I, COPE, MBNL2, APOBR, TAF7, CDH11, AHNAK, SERINC1, DNAL4, FAN1, SPARC, HLTF, HMGB2, RERE, CDC42, NSD1, DNAJB1, CDC50A, TMEM50B, RASA2, APOBEC3C, E2F4, ACSL5, UBE2G1, VPS37A, UBR2, IL2RB, SENP7, JAG1, STAMBPL1, RAB6A, DDX24, CRIM1, SYNGR1, NUDT5, COMMD6, CATSPERB, UQCRC1, ZRANB2, FCER1G, TYROBP, SLC33A1, RBMX, NFKBIA, RPL34, FCGR2A, COMMD8, XCL2, HSPA1B, RAD18, GPR108, RIOK1, C8orf33, COPS7A, VRK2, S100A10, HDIP1, HSPA8, ITPRIPL2, CPEB4, ATP5MG, TAB2, TRA2A, PTPRZ1, RPS3A, HMGB1, NDUFB3, LDB2, DHX9, ZNF816, MCMBP, YTHDF3, DOCK5, COXFA4, ARF4, IFIT3, HSPBP1, MCM7, UBQLN1, MRPL21, MDM2, NPTN, NUP214, METTL14, STX12, TMEM219, CALR, WAC, KAT6B, CHST2, PER2, CRTAP, LSM10, PARP4, RPLP0, DDX3X, FLNA, SFPQ, IFI6, TRAF3IP2, C21orf91, MALSU1, CEP290, IFI44, SLC37A1, RUNX3, MUL1, SNX11, TRPM2, TPT1, UBE2N, EIF3M, PMM1, PAQR8, PRKAR1A, QPCT, PDE7A, PARN, LPIN1, CLEC2D, SRRD, ATP2A3, HLA-DPB1, AGAP6, RPS28, NAIP, GLUL, CCL5, GNAS, SERP1, RPL18, ZMIZ1, SUN1, CTSA, ADGRL4, POMP, COTL1, CDC73, MMS22L, GMCL1, ZMYM4, TBCB, EZR, ZNF160, CASP7, PTOV1, TMEM167A, IRF2BP2, RPL23A, ZNF195, C11orf58, GLYR1, CDK6, ARHGAP9, NICOL1, MTDH, PSMB8, USE1, FGD2, ASH1L, SMARCC1, HBP1, DUSP23, JMJD8, CNOT7, TSNAX, TPM3, CLDND1, EIF3B, TRA2B, OSTM1, MRPL2, CD44, ZNF680, TCEAL8, UBE2O, UBASH3B, FBXO45, DPYD, PRPF38B, SERPING1, TUBB4B, SEPTIN7, HDX, CCDC69, ATF6, DDIT3, DEK, NDUFV3, SUZ12, STAU2, SRRM1, PPP4R2, PPHLN1, ACTB, ZCCHC7, SAR1B, ZFP36L2, PLP2, HIPK1, MSL3, GGA2, FLII, ZCCHC8, CD7, ALDH3B1, MLXIP, TIPRL, SLC25A24, LSG1, VDAC2, FCF1, CELF2, LCK, UBB, EIF5A, DSTN, PTAR1, RAB1B, DNMT3A, RPS27L, LRCH3, PELI1, HDAC8, UBE2W, UGP2, TSEN54, NAT1, VAMP8, NCK1, HMGN1, ANKRD36C, PLEKHF1, MT1X, PRKRIP1, PRPF40B, ACSL3, ANKRD17, AUTS2, CYTH4, ARPC2, TMEM248, SLC25A39, NFX1, CGGBP1, ITGB1, NFKBIZ, EAF1, HM13, FGR, SNX20, MPZL1, C2CD5, LRPPRC, COPB2, SOS1, IDO1, RBM17, FBXW2, CD46, NEK4, CBLB, ELAVL1, YIPF1, TOGARAM2, H4C3, TMEM41B, MSL1, SF3B1, COA4, KMT2C, RASSF7, PAK1IP1, NCLN, DDX59, INTS13, PDXDC1, AZIN1, KDM2A, SERPINB1, PAF1, NFKB1, CTSW, SNU13, IGF2BP3, DMTF1, CYCS, ATP5MC2, NUP50, DROSHA, CD99, UTP18, UBR7, KLRC4, XCL1, TRAM1, TFRC, GPR65, GPR183, BIRC3, POLR2K, SZRD1, RECQL, MLLT6, FKBP1A, SELENOF, UTP6, DGKZ, ALG5, KRABD5, CWC15, EFEMP1, OLA1, THOC7, CORO1C, PINK1, CNTRL, HINT1, PABPC1, PDCD4, KIAA1143, CD200R1, NRGN, TLE5, STAT3, LIMS1, CAND1, FTSJ3, STRN4, NUDT8, IFIT2, NCF2, CLASP2, MAPK1IP1L, EPAS1, CALCOCO2, PIK3R1, ATP5MF, FTO, CCT5, UQCRQ, OBI1, FAM133B, CCND2, KLF6, PRRC2B, PCID2, RMP64, PPP1CC, HAUS2, ZNF845, HLA-DPA1, METTL5, PSME2, JUN, EIF4G2, CD244, WIPF1, TOX4, EIF1AX, STK3, RSRP1, PSME1, PRPF6, PDE4B, CCNG2, EIF3D, GTF2A1, PPARD, WDPCP, RAC1, RPL35A, RPL23, IL2RG, AGPAT1, RAB3D, PTP4A1, RFX2, PDIA6, EIF3K, CYTIP, LATS1, IKZF3, NUP88, TOMM20, ARK2N, CPNE1, FHOD1, DPP8, GPAT3, NIPSNAP2, YES1, RAB14, PCBP2, PPT1, SH3KBP1, WNK1, CPNE3, AP1G2, ISG15, TUBA1B, PRMT7, LMAN1, MROH1, PPIA, XRN1, SSR3, ELK4, SSNA1, PDS5B, TIMM50, B4GALT1, GNG2, CYBB, CWC25, ABHD3, CCDC50, LAIR1, CD3E, ZNF92, SNAPC3, SET, TAF15, FAM120A, USP15, MED1, CEP44, VDAC3, EIF5, SLC35B1, GAMT, NR2F2, KLRC2, LGALS1, SNX13, ARHGEF3, EEF2K, ELOB, CERT1, UBA52, VDAC1, PHF11, PSMA3, SYTL2, ACTR2, MCCC2, ZMYM5, DOCK8, COA3, SATB1, RPRD1A, CTNNBIP1, DUSP2, RASSF1, ZNF646, PPM1B, LRRC75A, MT2A, ARL4C, FCRLB, APRT, FOXJ3, LPXN, VPS41, MAN2A1, RPS21, SLAMF7, APOL1, HSPH1, CLU, UBE2H, MTPN, ZNF24, SEPTIN11, TMED10, VIPAS39, TMCO1, CAPN2, WDR75, OTUD7B, MTERF2, MED13, JAKMIP1, TNFAIP3, GBP1, ETAA1, RPL18A, BIN1, MGME1, IFI27L2, NRIP1, TAF1C, NCR3, HNRNPH2, NUCKS1, PLEK, MT-ND4L, ARHGAP30, TSPO, TIGIT, HSPE1, A2M, INPP5D, GLIPR1, ADPGK, GALNT7, HCST, RBM14, PPP3CA, ZFP36, FBXO2, TRAPPC10, PSMB9, NUP153, MOB1A, CHD4, TBC1D31, MT-CO2, BTBD10, CTBS, APEX1, IARS1, CAPRIN2, MAP3K7, DNM1L, HNRNPC, STT3B, CARF, STK10, MXRA5, H2AZ2, H3-3B, RAB11A, IKZF2, ITM2C, GOLGB1, XPNPEP1, TMEM176A, MDM4, RPF1, ZDHHC3, XRCC6, ABI2, RPS24, CD52, CRKL, UBA3, MAP4, APOD, CDK11B, DIAPH2, FAM193B, SKP1, RNASEH2C, CXorf38, UBE2A, CDKN1A, NEK1, MYL12B, TMEM50A, ZFC3H1, CASP8AP2, TNPO1, PPP1R15A, KTN1, XRCC5, SPON2, TUT7, SPG21, NSUN5, TULP4, EBF2, WDR41, STRN, STX3, GOLM2, SPIDR, RABAC1, CENPH, NRP1, HDLBP, AGPS, LCLAT1, SLC25A23, SETX, IFT140, SPTY2D1, COX5A, MT1E, ZNF250, RBX1, HPS3, OTULINL, GBP3, STK26, NPM1, DENR, RPL37A, AKAP9, CAP1, RPL22L1, GET3, GNB2, SKAP2, SPATA33, C1D, SRGN, MOCS2, REV1, ITM2B, PSMC4, TLE3, C19orf53, DOK2, RBM27, C19orf12, STAT6, DAP3, CHD1, ZNF609, GNB4, CCDC88A, ADAMTS1, FOXP1, PCNX1, SLC7A6, VCAN, DBN1, ZNF470, USP8, ACADVL, CD47, DNAJC19, BCLAF1, HNRNPDL, USP33, NCAPD2, CERS5, HYCC1, LAMTOR1, DYM, RAPGEF1, CIAO2B, TFDP2, CRBN, RAD51C, RPS4Y1, THOC2, TIMM17B, MGAT2, SMARCA5, APPL1, CD48, EIF1, ENTPD7, KLF10, TPR, TRPV2, GADD45B, DRG1, ZNF107, RHOH, S100A9, IRF3, PIK3CD, ZBTB25, HYOU1, CBLL1, LASP1, ETS1, HPGD, METTL23, RBPJ, SECISBP2, NCOA2, LENG1, ENSA, ATP5PO, ATF7IP, CSTB, COASY, FIS1, RPS14, VAMP2, MTFR2, SSH2, RGS12, NRDE2, NCOR2, S100A4, DARS1, SURF4, TMEM42, MYL12A, EP300, VASH1, CCNI, TYMP, MRPL3, KLHL42, YWHAE, SLC25A11, RACK1, ACAP1, NOL9, IFITM2, HSDL2, PRKCA, EIF2S3, POLR3A, SMARCA2, AHCYL1, HNRNPA3, ZDHHC18, CUL1, KIF1C, RANBP9, BPNT1, RPS7, ELOVL3, SPPL3, ZFYVE1, PCF11, U2AF2, CNOT2, REL, THAP5, GALNT1, KLHDC3, PRDX5, KPNA5, H2AZ1, TSC1, PPIL3, CCDC152, HELB, JMJD1C, ARHGAP18, IMPACT, MSH2, PSMD11, AHI1, GPR34, TXNDC16, NPEPPS, ARPC4, SRP72, UBIAD1, EIF6, OST4, ZBTB10, HOPX, SMYD2, MPHOSPH9, COL4A1, LYAR, VEGFA, ZNF189, OMA1, COL9A2, MED28, CREBBP, GFM1, C3AR1, LTB, SLC35A3, IPO5, ATP5PF, SNRNP200, SH3BGRL, UBE2J2, UBE2B, SLC2A3, ZNF133, NDUFA13, RPL9, METTL17, SP100, C6orf62, CARD16, ELK1, CASP4, SARAF, HP1BP3, PET100, MBNL1, PALD1, VPS13D, IFI27, NDUFS8, RIF1, PTGS2, MTHFD1, ACTG1, LAT2, UGDH, TRAF6, NR2F1, RMC1, DGUOK, EFR3A, SUPT5H, UBLCP1, RDH13, XRN2, CREM, SPIN2B, LONP2, KGD4, SAMTOR, PRRT3, RPS27A, TNKS, HSP90B1, LCP1, UTP15, USP5, ARLN, IFT27, TESPA1, TAOK1, TXLNA, IPO8, GPATCH1, BRD2, RFC2, EZH2, FURIN, MT-ND3, CAPN1, PXN, RNASEH2B, SEM1, CYLD, ARID5B, PTPN6, THY1, NDUFB2, DNA2, ELK3, JAK1, NSUN2, SEC24C, TES, SLC17A5, RNASEL, PFDN6, ANKS3, LILRA1, TGFBR1, SLTM, TNRC6A, ZC3H13, ENTPD1, SLC35A2, ZCRB1, HSPA4L, PDPR, FASLG, BDP1, LY6E, RPL41, ACIN1, MRPS31, IFNG, SELENOP, SPPL2A, IKZF5, COX6A1, HYCC2, UBL5, NAB2, SRSF10, ATP5MC1, CAPG, EGR1, LYRM4, GNPTG, RLIM, AFAP1L2, PPP2R5C, INTS7, CENPX, USP11, CDK5RAP1, UBA5, CDKN2AIP, PIK3CB, RPS19, U2SURP, FGFR1OP2, MAPK12, ARB2A, RPL7A, ACAP2, KIAA0319L, DCP1A, CENPK, SLC38A2, CPD, ARID4A, KLRB1, TRIR, TUFM, GNLY, ORC4, DST, GADD45A, FNBP1, BRWD1, NMI, SDCBP, RPL11, STK17B, FYB1, OTUB1, BSG, PLEKHO1, PTK2B, KDM4C, FAM204A, TP53, PPP2CB, PPDPF, KRT17, NCKAP1L, SIDT1, COPG1, CIAO3, BIRC2, DNAJA1, YKT6, CMPK1, THBS4, OTUD5, ACOT13, CRTAM, TPI1, LEPROT, SCYL2, RPL26, LAMA3, MYO5A, NDUFB1, TBX21, DUSP1, ATM, AKIRIN2, BATF, PRKAR2A, ARHGAP45, SERBP1, ZNF292, UQCRFS1, PDIA3, BTG1, EHBP1L1, EXOSC9, SON, MKI67, AP3B1, GNG11, HNRNPH1, TVP23C, MED26, ATP9B, CYB5R3, ZNF335, GPBP1, OAZ2, ITGA1, TMED5, PLK2, NUP42, MAPRE2, MACROH2A1, TCAF2, PITPNA, HMGCS1, ZNF426, PRR5L, CXCL2, CALU, MRPL32, FTH1, GSDMD, NUMA1, TMEM123, RGS1, INVS, OGDH, RBAK, PSMA7, SNRPB2, TSPYL2, MSH6, SAP30BP, S100A8, MTCP1, MRPL54, ADIRF, TLCD3A, NOLC1, ATXN2L, DBI, DCAF6, LSM6, MALT1, THBS2, INPP4A, UBXN2A
Column: 13073_2024_1320_MOESM6_ESM.xlsx-P20112001_IPR_T_BvsPCR_T_B_diff-gene_id

Genes (814): TRIR, ABI1, AFG3L2, RPS3, ARF1, PPIE, HLA-A, FABP4, ARID4B, SRP14, RPL13, RPS28, SPRR3, CFDP1, CRTAM, WHAMM, NDUFA8, SP110, STK10, IDI1, PSMB4, UBXN1, UBE2L6, PHB1, SPTAN1, SNX6, ODF2L, CST3, HSPA1B, CGGBP1, RASAL3, RGS10, RAC2, ZNF331, RSRC2, EEF1D, CEBPZ, POMP, ATP5MC3, SERP1, MT-ATP6, PSME1, CWF19L2, NIN, H1-4, NEU1, SAFB2, RPL10A, RPL19, NDUFA10, CD8B, CD53, IRF1, RPL9, CHCHD2, ITM2B, TUBB4B, FAU, XCL1, CHD2, PABPC1, ABCB1, NOP53, EGR1, VAPA, ZC3H12A, VPS28, WDR43, SON, RPS27, AIMP1, GMFG, RPS27A, VDAC1, BIRC3, MTLN, RPLP2, GPX4, DUSP4, MAP1LC3B, FGFR1OP2, MUS81, RORA, PSME2, ARPC4, YWHAE, XRCC1, FDX1, RNF145, MDH2, PLAAT4, GIMAP7, FKBP5, CST7, DEGS1, WAPL, SAT1, ANKRD37, TSC22D3, RPL37, CD69, NCOR1, CBX3, TNFSF10, CACYBP, BEST1, TPI1, TXNL4A, CCR5, MMADHC, GPX1, RNF166, RPS6, CCL5, RHOH, SUMO2, OAZ1, NSMCE4A, SYNE2, OPTN, EEF1A1, KGD4, RPA3, RPL35A, SF3B5, GLUL, SEPTIN6, TZMP1, THEMIS, SRA1, BHLHE40, LAPTM5, KMT2A, UXT, DDX17, EIF5, FUBP1, RPL39, RPL36, RBIS, HSPB1, FKBP11, STARD7, ZFAND5, SOCS1, ARPC2, RPS4X, RPS21, SPRY1, SRGN, FOSB, IKZF1, DOK2, USP15, PAF1, SLC25A6, EIF3E, PTP4A2, STOM, ATP5F1E, VAMP8, REEP5, USP1, EIF1AX, NDUFB11, DCN, RPS9, NSD3, UCP2, KMT2C, ITGB2, GABARAPL2, ARL6IP5, LDLRAD4, H2AZ1, SUCLG1, MT-ND5, SETX, ANXA6, TOP1, ZBTB1, H1-2, TOMM7, ISG15, CYCS, CDKN1A, HERPUD1, NDUFA11, CD74, MT1G, CDKN1B, POLR2E, PDE4B, ZFAND2A, NDUFA3, DDX6, TNRC6B, PARP8, GTF2B, CEP350, EVL, PPP2R5C, SELENOH, DUSP1, THOC7, SPCS1, PTGER4, TPT1, CD7, ATP6V1F, RPN2, APOLD1, HLA-F, FLII, FOS, ZCRB1, MT-ATP8, LEPROTL1, RPS15, EIF5B, HLA-DMA, FABP5, PDIA3, MPG, XCL2, GNLY, RBMS1, SLC3A2, RPL3, OCIAD1, ICOS, SMARCA5, ARHGAP25, S100A10, TRAPPC2L, PPP1R10, ROMO1, CD3E, UBE2I, CFLAR, RPS26, RPS19BP1, RNF213, HLA-DQB1, RPL36AL, DPM1, EIF3J, PCM1, S100A8, AP3S1, ARL4C, PRRC2B, N4BP2L2, BTF3, ARPP19, RPL28, MZT2A, CTSA, NFKBIZ, CTSD, EIF4E, AKAP13, NR4A2, HMGN1, NME3, NDUFB1, OLA1, RFC1, IFNG, PPP1CA, YBX1, PDE4D, MT-ND4L, NDUFS5, AP2M1, MT-CO3, RBPJ, ATP6V0E1, IKZF3, PHPT1, RPS15A, VAMP2, NMI, PSAP, H4C3, ENO2, A2M, LSM6, DRAP1, RPS7, PTPN22, SCAF11, TUBB2A, HEBP2, RPL41, HLA-DPA1, RPL37A, R3HDM2, IFI6, CMTM7, LMNA, MGAT4A, RPS23, CDC42SE2, RPS12, IFITM1, UBE2D2, BCAP31, CYBA, RPS27L, PSMA5, JPT1, TMC8, TPSAB1, EMC7, CIRBP, DYNLT1, RBM39, FXYD5, PTPRC, UPP1, CIB1, ACP1, MYADM, EIF3K, CDK11B, RPS10, NUCB1, CD37, ATXN2L, ACAP2, YME1L1, ARHGAP30, MPC2, CANX, RPL22, SAMSN1, NCOR2, TIGIT, TBC1D10C, SFPQ, SMARCA2, RPL11, HNRNPDL, PPP1CB, H1-10, TUT4, HLA-B, C12orf57, ZFP36, RPL12, SLC25A5, PECAM1, TRAPPC1, IFI35, TRMT10C, PPP1R15A, MRPL51, RPL23A, FNDC3A, RPS25, PMAIP1, MZT2B, ATP5PO, PAFAH1B1, RALY, BTG2, C19orf53, CARD16, RAD23A, LAPTM4A, RPS16, ACAP1, LDHB, ADCYAP1, CDC42SE1, KRT10, RPL5, RPS24, RPL18, RHOA, ANAPC16, PAK2, DUSP2, SLFN5, PPDPF, LBH, EIF3D, LMO4, MORF4L2, APOBEC3C, TTC3, CCT2, CSTA, MED30, MGP, ACTG1, TALDO1, SCAND1, DNAJC15, ZRSR2, RPS13, ATP5PF, BUD31, RPL35, ERP29, UBE2D3, ARID5B, NDUFB6, RPAIN, ANXA7, CAPNS1, LSM3, SEC61B, APOD, UFC1, SPEN, SPARCL1, EEF1B2, PSMD8, EEF2, MRPS21, PLP2, CXCL8, LCP2, RPS20, KIAA1143, CKS2, DHX36, SF1, SERINC1, RPS18, SUMO1, ASCC3, DNM2, TMED4, ID2, GAPDH, RPS3A, PTMA, SNRPA, ARL6IP1, COX4I1, CLK1, DHRS7, SH3BGRL3, H2AJ, THRAP3, IL7R, MRPS6, METAP2, EIF4G2, RPLP1, PSMC5, ELF1, SLK, MT-ND4, CDC37, MT-CO1, CRBN, GPI, SMC5, CCNH, TSPO, SLC38A2, HNRNPU, HNRNPM, RPL15, CLDND1, ESD, LAMTOR1, TMEM170A, ILF3, CSKMT, NAE1, RGS16, VPS29, TRA2B, IVNS1ABP, RPLP0, METTL23, TRAM1, PSENEN, BCL10, TMEM14B, S100A4, SELENOW, PRDX5, CTLA4, SNRPC, CBLB, PRDM1, ERH, ZC3HAV1, MT1F, PFDN5, EIF1, ENO1, GPBP1, IFI27, TMOD3, ZFR, SMARCC1, KLRD1, DDX5, FNBP1, GNG5, ERCC1, SYNGR2, TUBA1C, PSMB8, RGS2, RBL2, SAE1, MAGOH, VPS26A, RPL30, CD63, RPS29, LYAR, NUB1, PDCD6IP, POLR1H, PDCD4, EBAG9, ACTB, SH3GLB1, CASP3, SETD5, DYNLL1, HINT1, COX7B, CTNNB1, BLOC1S1, MT2A, GZMK, TRA2A, PRKDC, RPL27A, NPC2, SARAF, PPP6C, DDX39A, RPL22L1, RPS2, C11orf58, SEC11A, MTF2, TMSB4X, IFITM3, RAN, DCAF5, CALM1, REX1BD, COX8A, NDUFB4, COTL1, IDH3G, LSM14A, DAD1, C16orf54, SP100, WDR1, AMD1, IL32, DENR, LSM5, RPL27, ZRANB2, MTRFR, LAMTOR4, SSR2, CAMTA1, ADIRF, RAP1A, POLR2K, SELENOP, PSMA7, HNRNPAB, OST4, PPIA, FTL, RPL18A, TOB1, NDUFA5, TUBA1A, PRF1, ARHGAP15, ZFP36L2, UBC, RPL32, COX7C, PRPF40A, GUK1, PRDX2, ATP5MG, BMAL1, ATF3, ST13, RPS8, ICAM1, ATM, CSTB, PPIL4, SYNCRIP, ATP5F1D, ARLN, WDR83OS, RPL23, CD3D, NOP56, GGNBP2, RPL31, ODC1, RPL21, BCLAF1, SKAP1, NACA, NSMCE3, CMPK1, FKBP3, NT5C3A, NXT1, LGALS3, TSPYL1, UBQLN1, BSG, IL6ST, HBB, SERTAD1, POLR3GL, RSL1D1, DIAPH1, FBXW2, NHERF1, TMEM160, CD52, SSR4, NDUFB2, YIPF5, RPSA, IER3, CTSS, PTTG1, ATP5F1C, PDIA6, RPL7A, RPL8, ATP5PD, TPSB2, EVI2A, MAF, TMF1, TAGLN2, POLR2J, SYF2, COX7A2L, ATP6V1G1, CCL3L1, GIMAP2, RGCC, SOD1, COPS9, PNRC1, PPP1R18, RPS19, PRNP, RHOC, PTGES3, IER5, KLRC1, COPS2, CSNK2B, CYFIP2, ANP32A, PPP3CA, PSMA3, ERGIC3, WASF2, CAPN2, NUCB2, HNRNPUL1, RACK1, RHEB, SPOCK2, RNF6, KLRB1, PSMA1, COX5B, TRAF5, NAMPT, PYHIN1, SUPT20H, RPL13A, NDUFB8, ZFP36L1, SIT1, NSD1, CCL4, OXNAD1, SERPINB9, BTG1, ISCU, RPS17, RPL14, CSNK2A1, AHNAK, PSMB1, PARVG, SHISA5, CCNI, CD46, COPE, MT1X, RESF1, SRSF10, NOP10, TTC1, MT-CO2, TMPO, TMEM256, RGS1, CITED2, VIM, RPL29, GLRX, WIPF1, BBLN, LIMD2, IER2, FTH1, STK17B, FUS, FOXP1, CALM2, MRPL18, RPL38, LYZ, ZNRD2, MPC1, CMC2, VTI1B, NAP1L4, TYROBP, ADGRE5, KARS1, PRRC2C, CCL4L2, SRSF2, DNAJB6, RPL24, CCDC107, CLU, BIN1, SCAMP2, MT-CYB, RPS14, PIK3R1, GADD45A, SHOC2, CCL3, RNF7, TMSB10, CASP8, HSPA5, RPL26, DSTN, RPL10, MYL12B, USP7, RPS5, SERBP1, GRSF1, S100A9, MOB1A, UBA52, BCL2A1, SNRPD3, H2AZ2, SRRT, SMAP2, GSTP1, SVIP, JTB, LPIN1, CD44, CTSG, SEMA4D, BRD7, TNFAIP3, BUB3, PSMB9, STAT4, CDK2AP2, RPS11, HIKESHI, HSPH1, HSPE1, RNASE1, SPTY2D1, ITGA4, COMMD6, HCST, ANAPC5, UBE2S, IFI16, MARCHF6, SSU72, SELENOF, MRPL33, AFF4, AREG, PAXX, EIF1B
Column: 13073_2024_1320_MOESM6_ESM.xlsx-P20112001_PCR_T_BvsMPR_T_B_diff-gene_id

Paper: PMC10985969 (part 6 of 12)
